Gene lists read by software from the paper's tables and supplementary files (Rummagene). Names were converted to human gene symbols, whatever the organism studied; row order is not kept.

Genes (13): CALCA, CCL2, CCL5, CSF1, CXCL10, CXCL9, IL10, IL13, IL15, IL2, IL7, IL9, VEGFA
Column: media-5.xlsx-3wk_Cytokines_FCtx-Cytokine
Caption: 3 weeks and 5 weeks after CPZ treatment in both frontal cortex and hippocampus (**Table S4**)

Genes (11): CALCA, CCL2, CSF1, CXCL10, CXCL9, IL10, IL13, IL15, IL2, IL9, VEGFA
Column: media-5.xlsx-5wk_Cytokines_FCtx-Cytokine
Caption: 3 weeks and 5 weeks after CPZ treatment in both frontal cortex and hippocampus (**Table S4**)

Paper: PMC10541118
